Gene lists read by software from the paper's tables and supplementary files (Rummagene). Names were converted to human gene symbols, whatever the organism studied; row order is not kept.

Genes (148): RMI2, ZNF200, ETHE1, FAM89A, SLC71A1, SNX10, PPP2R1B, SRBD1, CSTF2T, NAGA, NUP160, ID2, AEN, GNAI1, ELMO2, ACO1, LACTB, RAPGEF6, FLOT1, CD84, GRAMD2B, LONRF1, DPAGT1, MSANTD4, GNG10, FLI1, PPP1R3B, TCEANC2, PITPNB, HAUS3, MAP2K4, ELOVL6, KBTBD2, MCM3, SLAMF6, UGP2, ANXA2R, STK17B, TFG, BHLHE40, OSTF1, EMILIN2, SBNO2, HLA-DRB5, GRN, MCU, ZNF101, CPEB4, CTSA, TIFA, ACTR3, UBQLN2, MOB3C, TMEM185B, RTKN2, STARD5, CD200R1, DCLRE1C, HACE1, NLRP14, TXK, DDX3X, TMEM263, F2RL1, FEM1C, CASP3, NTPCR, PDCL, THEMIS, RFC2, LDHA, FIGNL1, SCYL3, ZNF75D, PNPLA8, RAB11FIP4, PUS3, MTM1, PITRM1, GPRIN3, B3GALNT1, IRS1, PTPRO, TAF1B, SH3BP5, LPAR6, TWSG1, SNX11, LTA, DRC4, STX12, DNAJC18, CASP10, TP53INP1, XBP1, IFNGR1, CFL2, CFLAR, ICAM1, CHSY1, ITGA6, CDC7, PDE4B, GPR19, RNASE6, NPC1, TM9SF1, STX11, KICS2, FTO, FILIP1L, IRF4, PANK1, ARHGEF3, IPPK, TINF2, ITK, ZNF682, DTNBP1, IFNGR2, STAMBPL1, C4orf46, NCK2, PDCD4, MEOX1, FAM13A, CTBS, HIVEP1, TCAF2, STAT3, GLRX, SYNE1, PTGER2, LAYN, FRMD6, YIPF1, RPL36A-HNRNPH2, TEC, SGK1, CPPED1, FERRY3, ZNF672, CCR7, GPRC5B, ZNF614, BRMS1L, PLPP1, FLVCR2
Column: media-2.xlsx-DEGs_specific_for_each_wave-early_Up_CD4_specific

Genes (283): GTPBP1, CTSO, WDR3, PRDX4, RHEBL1, CDKL1, TRIM26, RMDN2, STX17, HSD11B2, ELOVL5, CREM, GEN1, LRATD2, EIF2S2, FYTTD1, SUB1, RGS13, CLSPN, MANEA, PDSS1, PSME1, RFESD, NDUFA9, PRR5, KPNB1, FGF2, PSME2, ASPHD2, SELENOI, HPRT1, ACOT4, PLEK, RAD51AP1, CAST, ATP2B4, C4BPB, PPA1, JAK3, CARD11, STAP2, NOD1, NCOA3, LY86, ATP10A, HM13, STAT4, PSMA3, H2AC19, CGAS, SCO2, PARP10, SLC29A1, BUB1, MACIR, ACSL5, ZNF620, PSAT1, WDR12, S100A11, CA6, ST3GAL6, RAB11A, ADRB2, HPSE, ENDOD1, TRIP13, ZMPSTE24, ATF3, CHST5, AK4, PINLYP, UCHL3, SP140, CALCOCO2, ANXA4, RPS6KA5, CTPS1, FASLG, WARS2, SYNE2, USP15, BLVRA, TRIP6, ZNF239, TNFSF8, CHEK1, SP140L, SLFN13, DPH1, SCLT1, YARS1, SLC39A4, RP2, DNPEP, ZNF880, PSMB10, OR52K2, NANOG, TRIB2, DNA2, RIPK2, H2AC18, ELF4, TBKBP1, DNAH12, HYAL2, KCNK15, P2RY14, CISD3, CXCL9, PCK2, SUV39H2, NKX3-1, WDR4, CEP15, ZSWIM5, PUM3, NOTCH1, LIF, SCARB2, NEDD1, RAPGEF2, FNDC3A, CD2AP, EPB41L5, AFG2A, NXT2, TIGIT, SUPT3H, WDR64, LYSMD2, LMO2, TAPBPL, FAR2, TARS1, USP42, LMO4, C2orf66, DCBLD1, ECE1, TAF5L, TMEM62, MIER1, SNTB1, PODXL2, DPM2, PRSS23, GSDMD, MPZL1, PIM1, PMF1, GPR137B, STIMATE-MUSTN1, IRGM, PUS7, CDC20, RNF144B, GSN, CDKN2D, XRN1, SMCHD1, TSPAN33, MOV10, TTK, CCDC77, MMAA, GRAMD1C, PFKP, CHRNA6, CCZ1, DGLUCY, NBN, SYCP2, TBC1D1, PARP15, FKBP11, ARAP2, IL18R1, UBXN8, OXCT1, INPP4B, SH2D4A, TMEM229B, XCL1, HDAC4, PAICS, RNF157, STIMATE, ALPK1, LRRC3, GMNN, APOO, PSMA6, KLRK1, SIDT1, PSMA2, PSMA5, TMEM123, TNFSF13, NUCB1, LAMA2, MCOLN2, WASHC4, STS, HES4, ANKFY1, RCN1, SPTLC3, TREM1, SRM, JAK2, CD48, C17orf67, HELZ2, CD47, PSMA4, LPIN1, NDFIP2, KLF6, PFKM, TIA1, HSPA1B, UBE2E2, SLC15A3, SPATA13, FBXW8, PTPN1, METTL1, PROK2, CBLN3, CAPG, UTP4, POLR3H, DISC1, NLRC5, TAPBP, DUSP22, SLC18B1, MYO5C, PALS1, KMO, LMNB1, PRNP, DCAF4, UBXN2A, FARSB, NADK, PIGW, CSF1, SLA2, GNGT2, RAB24, ASCC3, SERPINB9, MCL1, ABCB6, NEFH, SERPINB6, BLMH, GCNT2, CD109, ALOX5, SLC25A28, NLN, APOL3, PRKD2, FANCL, STK3, RHBDD1, TAP2, NAA25, PRMT3, NRBP1, HYCC1, EXOC6, OR52N4, CSRNP1, ACOT7, EXO1, S100A6, ACTA2, ENTPD5
Column: media-2.xlsx-DEGs_specific_for_each_wave-intermediate_Up_CD4_specific

Genes (135): GLIPR2, F5, HAVCR1, TFRC, CD180, CCNA1, CCND3, PGGHG, SEMA4A, SERPING1, PRG4, COL6A3, CYRIA, SEC61A2, CDKN1A, DMD, TENT5C, SYTL3, NKG7, MZB1, APOBEC3H, STON2, IL3, SCAMP1, FOSL1, RUBCNL, RUNX2, CIART, IL10, RCAN2, HOPX, DUSP5, NCOA2, SLC4A10, POU2AF1, SLC2A1, DUSP6, HAVCR2, ADAM21, TSHZ2, MT1H, CSE1L, NIPAL1, KIAA1671, CCL3, SLC26A4, POFUT4, RASGEF1A, NRP1, CAPN2, DDX4, HPGD, CLDND1, METRNL, PALM2AKAP2, CD300A, FURIN, SLAMF1, ATP8B4, GIMAP1, CHST11, GALNT10, GALNT3, SLC7A5, INSIG1, GZMK, DYRK3, POLR3G, WIPI1, RBKS, MSMO1, CRYZ, IL7R, MOSPD2, CDH3, AHCYL2, FGFBP2, SPAG6, FBXO30, CHURC1-FNTB, MKNK2, AHNAK, GZMA, MCTP2, EDNRB, HDC, PLAUR, PHKA1, TPST2, BPNT1, SLFN12, RIMKLA, CYTIP, ARL5B, UBE2D1, CXCL8, DDAH2, GNLY, SERPINI1, FBXO32, SMOX, IL26, VWA5A, RNF19A, FES, SLC41A2, TIMD4, CXCR6, SPAG1, CCR1, CLDN12, SYNJ2BP-COX16, ATP6V0A4, BSPRY, SLC25A4, CXCL13, BBS12, CDH1, H3-5, CXCR3, PALLD, GPAT3, CLU, ZFP36, ZBED2, INAFM1, PROCR, FAR1, OTOF, MAP1A, KBTBD8, GPR87, HSD3B7, NAPSA, IL23R
Column: media-2.xlsx-DEGs_specific_for_each_wave-late_Up_CD4_specific

Genes (278): NCK2, IRF1, NANS, LPXN, KL, NCR3, KBTBD2, CCR7, ARID5B, CSTF2T, STAT3, DENND4A, TREML2, ALS2, UBE2C, AREG, TP53INP1, CYREN, TINF2, CD28, NUCB2, UBE2W, TPM4, IFNGR2, TNIP3, GTF3C5, MEST, PGS1, RDH14, ZNF682, HLA-DRB5, OIP5, ZNF217, TOPORS, SRD5A3, HAVCR1, CBR3, TMEM70, AK4, ASB7, ABRAXAS1, SYNE1, NEK6, PIP4K2A, PITPNB, RMI2, BTLA, HNRNPH2, IRF8, UBE2J1, SLC2A3, DDX3X, GSTA4, TNFSF4, PDCL, SUSD4, TMEM263, ELOVL5, SLC35A5, DDAH2, COPRS, TEC, UGCG, DTNBP1, CD84, CTBS, TXK, DNTT, CHD7, TSPAN13, ARID5A, PDK1, NOTCH1, CMTM8, MAP3K8, PPP1R3B, RBM7, FURIN, ITK, RAB11A, ICOS, TCAIM, CCR4, HRH2, B3GALT2, SESN3, NFKBIZ, CYSLTR2, CDKN1A, FRMD6, GADD45B, EPB41L5, FLI1, SOCS2, AP1AR, PITPNC1, PIGV, IL1RAP, CFL2, TMEM243, IKZF4, RAB27A, BCL3, SS18, PARP15, TPST1, STK17B, TTC7B, MDFIC, MXD3, CLIC1, LCP2, BCL2, SYCP2, THEMIS, EID3, NSD3, SHISA5, MORC3, MSL3, STAMBPL1, JAK3, STX12, SLAMF6, MTHFD2, PPP1R18, FEM1C, UNG, RAD51AP1, SKAP1, PRDM1, OXR1, DPAGT1, PDCD4, CCDC9, RAB20, RRAS2, PCLAF, TMEM120A, FAM89A, TNFSF12, SNX11, RNF149, HECW2, CSGALNACT1, SLAMF8, HIVEP1, FGFR1OP2, SCYL3, TFRC, RC3H2, CD69, RAPGEF6, CDCA7L, TBC1D20, NADK, DERA, RGL1, KBTBD8, LNPEP, PHACTR2, THAP9, PIK3AP1, CNN3, DUSP5, GIMAP6, RAMP1, KLHL15, HBS1L, KLHL8, CD4, IDI1, FAM124B, RNF144B, RAI2, FLVCR2, TIFA, TNFRSF10C, CYLD, STAT4, SGK1, UGP2, BLM, EMC2, TENT5C, ZBTB6, ARL6IP5, FAHD2B, FAM110A, SLFN11, COTL1, TMEM187, MICA, AHR, HPGD, SLC38A9, NUP107, MAP2K4, GPRIN3, FCGR3A, DRC4, BCL2A1, ZNF791, RRAS, PUS3, ABHD5, VAV3, ARL6IP6, SEPHS2, NTAQ1, GNG10, GLRX, UBASH3B, TTC39C, IRGM, PEX11A, TAGAP, STK39, PTGER4, PPP3CA, RCN2, REG4, NFE2L2, DLL1, SH3BP5, FAM169A, BHLHE40, TRIM34, ERGIC1, MYB, GPC3, FGD6, ATXN1, RIPK2, ACTR3, CCZ1B, CYTIP, AOAH, LPAR6, MCTP2, DACT1, SSBP2, CTLA4, FOSL1, MAFF, ETHE1, SLC25A33, CCR5, CASP3, CD200R1, KLF10, ZNF284, PLEK, VPS26C, ST7L, ZNF672, H3-5, EMILIN2, NXT2, PPP2R1B, SOCS3, GRAMD2B, WWC2, CDK17, PECR, GPR183, CYBC1, SLC9B2, PTGER2, SLC71A1, PPM1M, ELMO2, SMARCD3, POLR3A, PNPLA8, MCM10, IFNAR2, APOL4
Column: media-2.xlsx-DEGs_specific_for_each_wave-early_Up_CD8_specific

Genes (305): CCDC77, PINX1, NKX3-1, LY86, SERHL2, HSP90AB1, GDPGP1, ZNG1E, DCTPP1, PTMS, TIGIT, MYCBP2, PHPT1, SLC38A5, WARS1, POLR1A, SMAD1, PSMA5, ANXA3, NUP42, COXFA4L3, URB2, CTPS1, NUS1, C3orf52, EPS8, C4BPB, SLC25A28, RASGEF1B, FYTTD1, PALB2, RNF213, WDR12, LRRC3, FBXW8, DDX39B, TYMS, TMSB10, TRIB3, CSRP2, DGLUCY, BID, EFR3A, IL15, LMO2, SYNCRIP, PALM2AKAP2, TSPAN33, RPF2, COA6, IPO4, ADAM28, RBFA, OR52N4, EPB41L3, ANKRD55, NEK8, FKBP11, TUBA1C, NOLC1, RCN1, CAMKK2, ING5, FABP5, CAD, STAP2, CALD1, EIF4A1, DGKH, TNF, RIOX2, MTHFD1L, ZFYVE26, RNF157, MAP3K5, RCL1, PDF, PNO1, GINS1, UBXN8, ART3, METTL1, TCAF2, NHEJ1, RARA, DUSP6, ENO1, SERPINB6, PSAT1, SDK1, FCHSD2, ATF3, SPATA13, DDIT3, CHST5, ZNF273, MYO1B, ZMYND19, MEPCE, JAK2, BZW2, CCND2, PRG4, NDUFA9, NFIX, MZB1, NT5DC3, RNF144A, GSDMD, UTRN, PAM16, LYAR, PANX1, HDAC4, MLLT1, OXSR1, PPP1R14B, LRP8, DNPEP, BIVM-ERCC5, OGFOD3, H2AC19, PEMT, NUCB1, UCHL3, AIDA, C1QBP, APOBEC3F, EBNA1BP2, MAGOHB, SUPT3H, OR52K2, HPDL, SLA2, SELENOI, SLC16A1, DISC1, NR3C1, UBE2F, BCL6, SLC3A2, AEN, NME2, EIF2S2, RMDN2, NTPCR, ITPK1, RCCD1, GTPBP1, CIMAP1B, DESI1, PSMA3, PSMA2, SIDT1, C9orf43, XRN1, ELK4, SMKR1, GSDMB, TMA16, ACOT7, PGAM5, FARSB, ASNS, APOO, WDR74, NME1-NME2, PYCR3, RIMKLB, TTC39B, CHRNB1, WDR64, PRMT3, CYCS, IFIT1B, SLC37A1, SORD, CHURC1-FNTB, SOS1, GPATCH4, LARP1, PTPRK, C2orf66, DPM2, TTK, CALM3, SLC39A14, TK1, TXN, IL2RB, KIF5C, GUCD1, CD109, TRIM26, TIMM44, SOX8, BCAT1, LYRM4, NAA25, TNFRSF11A, RPS6KA5, TARS1, SFXN4, MYO5C, ALPK1, FRMD3, H2AC18, LRATD2, NOPCHAP1, SRM, TWNK, WIPF1, EIF4EBP1, ST3GAL6, RAB24, PFKP, ADRB2, RTKN2, SYNE2, PPFIBP1, TIPIN, NETO2, LYRM1, IFRD2, WDR43, ZNF239, NRIP1, DCUN1D3, DBF4B, NEURL3, ST3GAL5, FAAH2, DENND5A, PSMA4, NFKBIE, GRAMD1C, GTPBP2, PRKAR2B, PSMA6, PPA1, AIMP2, PAICS, CAMK2D, POLR3H, B3GALNT1, PUS7, TRIM56, YARS1, MAT2A, GRPEL1, RHBDD1, SCARB2, PLD6, SLC7A11, HSPA1B, OGFR, EMP1, WEE1, HK2, PRKX, CCDC146, SACS, SPTLC2, FMR1, MLLT6, NME1, BOP1, RNASE6, FAR2, SLC1A5, SUMO3, MAN1A1, ISOC2, ZNF850, GZMK, SLC7A1, MCL1, HYPK, TOP1, HPSE, PYCR1, QKI, DDX10, AKAP6, SNRPF, UBE2E2, BNIP1, USP6NL, NOL6, SAMD4A, PWWP2B, DCUN1D5, PUM3, PHGDH, BARD1, SNTB1, WDR4, TNK2, TRAF3, COPZ2, RAB31, ZNF257, SMCHD1, HEXD, TRAF2
Column: media-2.xlsx-DEGs_specific_for_each_wave-intermediate_Up_CD8_specific

Genes (86): FADS1, AMPD2, S100A11, SKP2, APOBEC3H, CARD19, SGTB, DUSP2, DUSP1, CD70, DTL, BNIP3, HSD3B7, DDIT4, KIAA0513, SYTL3, HS1BP3, GNGT2, NDUFC2-KCTD14, FTL, CENPI, CAPG, STRIP2, HEATR5A, GPR35, CD7, SLC27A2, GRAMD1B, HVCN1, CXCL13, SERPINB9, GALM, U2AF1L4, GNPTAB, IDH1, PFKFB3, EFCAB7, DHRS3, GLIPR2, KIAA1671, IL23A, CXCL8, PLP2, CDC7, CHEK1, STIMATE-MUSTN1, SPAG6, SLCO4A1, XCL2, PDXP, CLPP, SMG5, IL10, NKG7, LGALS1, IPPK, CLDN12, EMP3, GALNT2, CEP55, NQO1, SERPING1, GRPEL2, OTOF, NINJ1, VCAM1, SLC35C1, EOLA2, MLLT11, HOPX, ENDOU, PLEKHF1, MYO1G, CYRIA, MRPL2, S100A10, SH2D4A, INSIG1, IDS, HMGN5, PPARG, PLAUR, CHST11, IL23R, IGF1, GALR2
Column: media-2.xlsx-DEGs_specific_for_each_wave-late_Up_CD8_specific

Genes (113): RABEPK, NINJ1, ITGA5, RGCC, SLC5A3, PPP1CA, LAT, AXL, MSL1, SBK1, DUSP2, EHD1, NKD1, KLF13, EMP3, ATXN7, IRS2, SIPA1, ZNF609, CKAP4, TMBIM1, YPEL2, IL27RA, SEMA4C, LRTM3, DAGLB, FRAT2, DUSP1, MYOM2, CA2, TTC9, CASP6, SS18L1, IFFO2, SPOCK2, AKTIP, RASSF3, CHMP7, DDIT4, MAZ, PPP1R14B, NET1, ZNF276, BNIP3, CIMAP3, TET3, BBC3, DEXI, CD3D, RAB33A, ZBTB4, MARCKSL1, LDLRAP1, SH3BGRL3, ARG2, ACSS1, QSER1, MRPS6, KDM5B, SDCBP2, TCEAL9, TSEN54, ZFP69, PTGR3, MRPS34, SKI, MIDEAS, CLPP, CTC1, RGS19, SLCO4A1, NCR3LG1, VSIR, TNFRSF1A, TCF20, C16orf54, TIPE1, KLHL21, CERK, PLEKHA2, CDC6, PDE5A, UBL4A, DUSP7, EPHA1, TUBA4A, BCL11B, ZNF20, TNRC6C, CBX4, RGS10, CNN2, DDIT3, UBTF, WNT10A, ADORA2A, ZNF841, GARRE1, RGL4, B3GALT2, IRF2BP2, ZNF821, SIAH3, TMEM160, PGM2L1, CBL, NHERF1, DNPH1, AMPD2, PRMT2IP, PLP2, BIRC3, MAP7D1
Column: media-2.xlsx-DEGs_specific_for_each_wave-early_Down_CD4_specific

Genes (393): IDH1, ATG14, C5orf34, CPT1B, UBL3, HAL, BCR, GRK3, POU6F1, SLC39A8, SMAD3, EHMT2, NBEAL1, P2RY10, PLXNC1, SIGIRR, SNTB2, HIP1R, STK39, BCAS4, IGF2R, MID2, ITM2C, CXCL8, PDE7A, CD4, LRTOMT, ZNF443, JAML, ST3GAL1, CR2, NLRP3, EPB41, FLOT2, NFIA, BMF, DBNDD2, ARRDC3, CORO1B, GRAMD1A, TPRG1, ZSCAN22, NRCAM, GNB5, RWDD2A, GFI1, HEMGN, LMLN, NIN, PIP4K2B, PKIA, MPZL3, WNT7A, DHRS1, MCCC1, FLNA, ESPL1, CNPY4, MED15, ATP2A3, RNF166, H2AJ, PLXDC1, DNAJC1, SLC16A10, MARF1, PIK3CG, ARHGEF6, MAST4, GNPTAB, KLHL3, ATXN7L1, ARHGEF11, LIMK2, TRAF5, SOX4, PSTPIP1, SLC25A53, PPP3CA, CLMB, DIP2A, VSIG4, ARRB1, ORC1, ZNF217, GLMP, RNF168, ATP9B, ZNF8, DOK6, DHX57, CCND1, SPATA6L, CYB5R5, FAHD2B, ARL6IP5, UCP2, FRMD6, MKI67, LRRC8A, PFKL, SLC25A42, CAPN1, ZNF607, TGFBR1, COTL1, NUCB2, CENPK, SNX14, TET1, RLN1, GPATCH11, TRIM52, ALDH3A2, VDR, DNASE1L1, PTPN22, PLAG1, LPXN, EVI2B, PRCP, CYREN, GNG4, ZNF182, BEX3, INSR, ZNF763, CEP97, NISCH, IKBKE, ADAM22, ICOSLG, NUP210, SMIM14, FBXO34, IRGQ, AHNAK, PRKCB, CTSF, KRT2, DRC2, KIAA1671, MCTP1, PHC1, GCNT4, DOCK11, HSBP1L1, MXD4, TSC22D1, MEI1, ABHD4, CCDC191, HSPB1, TNFRSF1B, SANBR, NDRG1, ITGB7, CALHM2, CARHSP1, ITGB2, MAGEH1, KRT72, DEPDC7, ARNT, DHRS4L2, MORC2, ZNF711, KCNMB4, FHL2, KLHL24, TMEM71, LPCAT2, ZDBF2, ADORA2B, C12orf75, PPP2R5A, EPHB6, CEP250, NDRG2, DZIP3, ZNF823, ATP6V0E2, HOPX, PTPN7, PIK3CD, FYN, MGAT5, RAB40B, ZNF215, GLIPR1, AOAH, HABP4, SWAP70, S100A4, VGLL4, TBC1D10C, FXYD7, MAP6D1, PGBD2, IMPDH1, ZNF827, HMGB2, CHKA, RPS6KA2, ZNF440, TEX2, MAP2K6, OSBPL2, RRAS, OSBPL3, SYTL1, LSP1, ANKRD39, MDFIC, HEATR5A, PACSIN2, CTSD, FLII, MYADM, GSDME, SLC35G2, ARHGEF7, GPR160, RNPEPL1, RGPD2, CTDSP2, HLA-DMB, PBXIP1, DMXL2, ANKMY2, NCKAP1, DNAJB2, AGO4, EIF2AK3, CCNG2, H1-3, CFAP44, KRT73, ABCG1, ZNF540, TMEM154, CD84, PEX11A, ARHGAP12, TJP2, BAD, RTL8C, FBXL16, PAG1, MYO1C, ERRFI1, ZNF483, MBNL2, FMNL1, ST8SIA4, AXIN2, TRAF3IP3, ERGIC1, GABARAP, DHRS13, APOBEC3B, CAPN12, ANKH, HPCAL4, DGKZ, PLEKHA1, RNF44, LAPTM5, P2RY8, PCYOX1, ACSS2, IGSF22, RASA1, IRAG2, CCDC134, PPM1M, FGFBP2, POU2AF1, CTNNA1, PHF2, LITAF, CHRM3, PORCN, DPEP2, ADAMTSL5, MEGF6, LRRN3, AGAP2, TENM1, FEM1A, ANTXR2, TIPE2, VIPR1, N4BP2, GABBR1, SELENON, FCGRT, ZNF470, MAP2K1, STARD4, SLC35E3, LIG1, FLNB, SEC61A2, ERVFRD-1, RNF125, ZNF589, RAI2, TMC8, SYNGR1, TBC1D8, GPR174, AGBL2, SPTBN1, WDHD1, TMEM14A, IER3, ARHGAP21, SSBP2, ANKRD13D, CILK1, ARHGDIB, H1-4, ZDHHC7, MYO18A, WDR54, BCL2L1, PDGFB, CRY1, MOAP1, WDR37, HCST, DNTT, RHBDD2, CEP170, THRA, TECPR1, ALDOC, PINK1, APBB1IP, TBL1X, GAL3ST4, KYAT1, CDC14B, FAM177B, CD58, RGS16, UNC13D, ECRG4, ZNF229, ARL3, SEC14L2, ZBTB38, SNX9, MYO1F, LRRC2, VAMP1, CTNNAL1, TMEM45B, IFNAR2, FRY, CEP19, PKIG, ANKZF1, REL, DOK2, SCLY, ZNF563, PECR, RFLNB, CCDC112, MPP7, TMEM256, EPAS1, TCEA3, DPYSL2, TMEM9, NAP1L2, EVI2A, PPP1R15A, PEAK1, NELL2, CRTAM, TMOD1, PAM, C1orf115, ATG9B, HLA-DMA, GPR18, TMEM107, ITM2A, MAP4K2, TOP2B
Column: media-2.xlsx-DEGs_specific_for_each_wave-intermediate_Down_CD4_specific

Genes (222): PIP5K1B, TNFSF4, ETS2, TOX, RIPK2, NBPF9, C2orf68, TIPE3, MYO3B, ZNF844, FAM13B, TMEM63A, HES6, AHR, LIMA1, FLT3LG, FHOD1, NPTX1, HTR2B, ZCCHC18, AOPEP, TBC1D30, PKD1L3, ZNF395, ACTG2, ME3, CCNI2, MANSC1, KLHL42, RLBP1, SMAD7, PCSK5, B3GALNT1, CHRNA6, PTPRK, GJB2, SHISA9, APOL4, SLC9A7, METRN, MEF2C, DUSP10, TNFSF15, SLCO3A1, DENND11, PTGER2, ZNF746, TSC2, TSPYL2, ENPEP, TRAPPC6A, NCALD, S1PR3, FOXP1, SOCS2, CSF2, WWC1, AMOTL1, HOMER2, FAM81A, SLC1A4, RIMKLB, TLR5, RASSF4, CYP1B1, MEOX1, CD160, CCR6, SAMSN1, NBPF3, HS3ST1, DPYD, FAM193B, CCNI, TLE4, ZNF318, TNFRSF4, UGCG, PHLDA2, SPINT2, ID2, ZC3H6, TESMIN, MYO1E, ERCC6, KLHL13, C1orf162, NEBL, ATP12A, DOK5, NEK6, IRF1, PLEKHG1, CH25H, PTPRN2, NFKBIZ, CD83, XCL2, CD1C, PPFIBP1, TEF, BCL2, AHI1, PTGIR, PHLPP1, NOP53, PABPC1, GBP4, PMCH, CTSH, SLC40A1, SPP1, CLEC11A, PTPN20, NTRK2, UBD, TNC, WHAMM, ADAMTS3, CCR8, TP53INP2, PSTPIP2, SNRK, HHAT, CYP1A1, ATP1B1, PLCL1, PAQR8, ZNF549, CD80, GORASP1, IL6R, FBP1, RGPD1, LRRC32, ADARB1, TMEM200A, KIFC2, IL33R, CNN3, RHOU, B3GNT5, EPHX2, DEPP1, CCDC136, DIRAS3, OXCT2, HNRNPA0, ZFP14, MEST, XCL1, ASXL2, PTP4A3, CDK14, VEGFB, CCL22, AQP9, SLC16A14, PDE3B, TNFSF12, CABLES1, HNF1B, HLA-DQA1, IL13, MAD1L1, GATAD1, GUCY1A1, DNAJC5B, KRT7, FNBP1, CASTOR1, AHRR, ATM, GOLGA8S, ANKRD35, EXOC3, RASA3, IL1A, CCDC88C, TNRC6B, NINJ2, FBXO15, AACS, SOS1, TPST1, SPRY1, FAM110A, STAT5A, ABCC1, BAIAP2L1, ATP8B1, CD276, RETREG2, CPA5, MAP7, FOXN3, GADD45G, IL4, SESN1, SMKR1, IKZF2, RPL13A, COLQ, HEY1, PCED1A, TAC1, RCAN1, SPECC1, CIBAR1, COCH, SLC35E2B, GUCY1B1, AHSP, ZXDC, PDE7B, CREBBP, MS4A6A, TESK2, EBI3, MZF1, LMCD1, CAV1
Column: media-2.xlsx-DEGs_specific_for_each_wave-late_Down_CD4_specific

Genes (223): KCTD12, CHI3L2, PASK, DUSP2, DAGLB, CAMKK1, CHEK1, PRRC2B, KIAA1671, SCNM1, RGS19, UBL4A, MRPL2, PIK3R5, KCNJ13, ZNF664, CDC34, ARHGAP9, PDK2, ADCY3, INKA1, MFNG, HDAC5, CRIP1, TMSB10, S1PR4, MKNK2, PPM1N, ADCY7, PPP1R14B, ANP32A, RTL10, LRRC8D, CCNI2, PGGHG, TSHZ1, SIK2, MGAT1, KCNJ12, POLR3G, CYRIA, ITPKB, SERTAD2, SLC7A1, LYPD3, HNF1A, ZBTB40, AMIGO1, LPAR2, CD248, SGTB, KLF13, DNASE2, PLAG1, STARD10, CEP19, TBXA2R, SACK1F, ZC3H12A, POU2AF1, SOX12, ORAI2, CD7, MID1IP1, BCAT1, A1BG, LRRC8A, YPEL2, EHD1, SBK1, MAP3K2, NBPF1, TRIP10, TIPE1, TAGLN2, FAM13A, GCNA, PDXP, ARHGAP45, AGPAT2, SLC22A15, MANBA, ATOSB, IER5, ZBTB3, PIP5K1B, PLEC, TNFRSF1A, KDM8, NCR3LG1, IGIP, WASF2, GNL1, SERHL2, HMMR, ING5, SMURF2, ZDBF2, LPAR5, ACSL1, IFFO2, DPEP3, CTDSP1, ABHD4, UNC119B, CXCR3, TRO, RASSF3, PLEKHO1, SH2D4A, FMNL1, PHF21A, CPT1B, ST6GALNAC6, TSC2, FOXN3, HDC, RETREG2, PTDSS2, FMC1-LUC7L2, MYCBP2, BMAL2, ZNF792, GPRASP3, PLEKHA2, BCL11B, BCL9L, CTNNA1, ZBTB18, PGLYRP2, ZNF660, TOP2A, OGA, RSPH3, STX6, CLSPN, NDUFC2-KCTD14, CCHCR1, UBTF, OVGP1, FAM78A, P2RY8, GLMP, NLRC3, RHEBL1, PIWIL4, RBM38, CA2, MRPS6, NR3C1, DNPH1, AMPD2, C12orf57, GPR146, NHEJ1, RAB36, TRPM2, TSPAN14, MAP2K3, CDC6, CTDSP2, CHMP7, RTN4R, ARHGEF2, ATP8A2, XXYLT1, PFKFB3, SUMO3, TMEM223, GRPEL2, TCF7, TPPP, SMG5, DDIT3, TRIM24, PC, MRTFA, LASP1, SLCO3A1, ANKRD39, LEKR1, RNF166, CCDC134, B4GALT1, ELL3, CLPP, CDC25B, CD79B, KLHL18, ATP5IF1, CAPG, SLC26A4, IPPK, EFCAB7, N4BP3, SPRY1, LBH, FAM217B, SESN2, EEIG1, CXorf65, RNASE6, BPGM, TYMS, LY86, GSE1, TRIM35, CDKN1B, KLF11, ZNF786, AVPI1, IL27RA, DBP, CALM3, NUDT16L1, SIPA1, RILPL2, PHF23, ARHGAP30, GPR35, SH3TC1, ANTKMT, RHOF
Column: media-2.xlsx-DEGs_specific_for_each_wave-early_Down_CD8_specific

Genes (445): PJA2, H2BC21, LITAF, DRC9, STK17B, CEP70, FRMD6, TSEN54, ANO10, TBC1D10A, ZSCAN18, LPCAT4, LSP1, DALRD3, TMEM107, SH2D1A, CCDC69, IGFLR1, FAM50B, TPP1, TSLIG3C, RBL1, ATP23, ZNF449, CD101, HMGB2, RAD54B, FLOT2, SPATA6, PAOX, SMIM14, CASTOR1, TMLHE, SEC14L2, ATXN7L1, MXRA8, GFI1, AKAP8L, TMEM71, TMOD1, TMEM169, LAYN, MAST4, TP53INP1, RPS6KA1, IL4R, NR4A2, FGD3, ERP27, C5orf34, AOAH, C8orf58, UNC13D, TMEM14C, ECI2, CD9, ZBTB38, FXYD7, ABHD6, PDE4DIP, APBB1, SLC26A11, ZNF442, SYNGR1, PDE7A, MBNL2, HLA-DRB5, ITGAL, SORBS3, N4BP2, NAALADL1, VMA22, AHCYL2, JAKMIP1, FZD3, IRAG2, CYFIP1, ZNF30, SPTBN1, NLRP1, MXRA7, CIDEB, PIP4P2, ABCD4, LPXN, SPINT1, ABTB1, ATP6V0E2, IER3, EDEM2, JAML, ALDH7A1, ARHGAP21, NADSYN1, SPAG5, MAP7, SNED1, MYO1G, UBN2, NFIA, SCPEP1, PHF10, P4HTM, VIPR1, SELPLG, SFXN3, EIF2AK4, TTLL1, CNPY4, DSC1, SLC16A10, CORO1B, INPP5B, EXD2, ITGB7, CALCOCO1, HLTF, ARID4A, S1PR1, PXYLP1, IL1B, CREBL2, JAM3, NAP1L3, ZNF17, PTPN12, AKR7A2, APPL2, HEMGN, PRCP, ABCD2, BNIP3, KL, SEC61A2, CEMIP2, CTSD, NCKAP1, CDC7, MAP4K2, KBTBD3, LDOC1, ADORA2B, MAGEF1, SPIC, FOCAD, LXN, ERGIC1, ITSN1, SYTL2, AXDND1, ANXA6, FLNB, TMIGD2, ZNF93, LLGL2, IDE, MAP2K1, PCYOX1, ILK, TRAF3IP2, TCP11L2, CDKN2C, SLC16A14, GSTM2, CTPS2, SYTL1, KIFBP, FCER1G, TOX2, MGAT5, LRRC23, SLC25A43, TDRKH, TP53INP2, MIDEAS, PACSIN2, DENND10, LYN, ASL, FCRL6, UCP2, VSIG1, HIPK3, TRIM39, WDR54, MPPE1, SCRN1, PLPP6, CDK19, TMX4, RBL2, BCL3, SLC2A13, GNB5, DDB2, HDAC11, SORL1, CYREN, SACM1L, THEM4, TARS3, IL10RB, ALAD, VNN2, PIGS, PRKACB, ZFTRAF1, RND1, CAT, ABHD14A, THEMIS2, LCK, ZBED11, IFT172, DHRS7, C10orf88, PLEKHB1, NSG1, STK38, DHRS13, ATG4D, DORIP1, XYLT1, OCM, P4HA1, AGPAT1, CRIP2, TOX, PIK3IP1, ERCC6, MPP7, DENND1C, IFT88, HABP4, PIGX, RASGRP2, CDC14B, ATL1, NMT2, ROBO1, PECR, TIFA, ASB2, GLIPR1, IFT80, MAP2K6, FNIP1, ACP2, ZNF225, ZNF318, YPEL4, HOPX, OSBPL1A, TMC8, ERBB3, BNIP3L, ACOT8, GNAI1, GDF9, ACO1, BIN1, RTL8C, KRT2, TM7SF2, ALDOC, PTPN9, VAT1, TMCC2, CYTH4, IKBKE, UBASH3A, ARHGAP12, THAP8, CACHD1, FBP1, ING4, CCDC57, ZNF821, SUMF1, CELF6, KIF27, ZCCHC18, AMPD3, PLBD1, POFUT3, TMEM63A, SSBP2, MIMS2, HERC3, WDFY2, SNX30, FCGRT, SLC39A8, TPST2, FCMR, ENTHD1, LY6G5C, SLC46A3, CENPK, UNC119, LEFTY2, TBC1D10C, SPINK2, RGS2, ZNF248, C1orf56, SPICE1, SIGIRR, ARL2BP, ITGB2, ZBTB25, CABIN1, SMYD4, FAM185A, GPR160, BCAS4, ADA, DPEP2, TMEM67, HKDC1, SLC35D2, CDK5, GRK6, PRXL2B, MAD1L1, TMEM25, BBS2, PDE9A, ZNF630, B3GALT4, GAL3ST4, ORAI3, LAPTM5, ASB13, DCLRE1A, FERMT3, MMP28, STXBP1, MAP4K1, SPATC1L, NME3, ZNF709, TC2N, ESPL1, AK5, SLC25A13, CD58, RASSF7, MSANTD3, SMYD2, THRA, ZNF254, ZNF711, TADA3, LIMK1, ZNF441, ZNF665, SLC39A13, TPM1, KLHL13, LMBR1, MAP3K6, CAMK1D, VPS16, NECAB3, KLHL24, COG1, STK10, DHRS1, HAGHL, KLRC4, GLB1, ANKZF1, ULK4, ARHGEF18, TMEM154, SFRP5, PRKCI, BIVM, PLXDC1, FLNA, RFLNB, EPHX2, PYGB, TOP2B, RRM2B, STRIP2, NELL2, TECPR1, CR2, HPGD, SPATA7, ZNF223, OSCP1, CHURC1-FNTB, APAF1, IL23R, EHHADH, ASF1B, HLA-DPB1, TMEM53, ZFP37, CCND1, SMPD1, ANKMY2, KRT72, TIAM1, SMOX, ALDH6A1, CARNS1, CTSF, CCPG1, LYRM9, ZNF627, PNPLA8, PECAM1, ACTN1, TSPAN4, NDRG3, HSBP1L1, RWDD2A, DUSP10, CD14, C12orf75, SH3BGRL2, PLCD1, TM7SF3, KLRC4-KLRK1, RNF130, NUCB2, EPHA1, TCEA3, ZSCAN16, MXI1, CEP162, SESN1, IL21, ZFYVE21, PRKCA, SERPINF1, CCDC121, TPST1, ADGRG6, HSD17B11, ADGRG5
Column: media-2.xlsx-DEGs_specific_for_each_wave-intermediate_Down_CD8_specific

Genes (132): MXD3, RIPK2, TMEM140, STING1, IKZF4, NMU, IPCEF1, TTC39C, AP1AR, IRGM, IRF2, GBP4, WEE1, UBE2F, MYH10, BAMBI, RCAN1, SERPINE2, RGS4, HPSE, DCLRE1C, CCL1, PLCL1, ATP8B1, RNF103-CHMP3, IDH2, STAT1, GPC3, PDE4B, ETHE1, KRT79, ITGA6, ZNF594, XBP1, BRIP1, SCYL3, CAV1, DTNBP1, PMP22, MYO5C, GZMK, LPCAT2, UCP3, SNTB1, KDSR, CDCP1, GSTA4, JAK2, KIT, ZNF135, RGS1, ZNF672, PLXNA3, RALB, ZNF19, MAP2K4, CTSH, ARHGEF3, HOMER2, CD68, FAM89A, GPRIN3, KIFC2, RPL36A-HNRNPH2, IFT57, MFSD11, GBP5, DEPP1, LPIN2, CPPED1, ASRGL1, UGP2, SRD5A3, PSTPIP2, ERAP2, UGCG, DOK5, SPATA13, PALM2AKAP2, SYNE2, NNAT, AHR, TNFRSF10A, NME4, GABRA4, GBP2, ETS2, FLVCR2, GJB2, IRF1, CYLD, SBNO2, FRMD4B, RAPGEF6, PTPRK, IL17D, SNX9, SOCS2, NEK6, DGKH, COTL1, TAP2, ATM, RTKN2, CCR4, RPS6KA5, STRBP, TTC3, RAI14, KNL1, IFT38, XRN1, DOCK3, PSEN2, KDR, AFF3, MYB, EFR3A, DERL3, REG4, MS4A6A, GADD45G, CCNE2, RASA1, APOL3, EID3, NTNG1, FAM156B, HLA-B, SOS1, GUCY1B1, VSIG4
Column: media-2.xlsx-DEGs_specific_for_each_wave-late_Down_CD8_specific

Genes (18): HERC5, IFI16, MX1, STAT1, SOCS1, PHF11, EIF2AK2, BST2, SP100, NT5C3B, TAP1, UNC93B1, TRIM38, LAMP3, CASP1, SERPING1, IFIH1, UBE2L6
Column: media-2.xlsx-IFN_Score_A_and_B-Unnamed_1

Paper: PMC7605554
